Source: Rummagene, which extracts columns of genes from supplementary tables. Genes are given as human symbols even where the study used another organism, and not in the table's order.

Genes (1931): TOM1L1 DNAJA4 TMEM187 ARHGAP36 ERMP1 CHMP5 COL4A5 ARHGAP4 PDK4 PHIP WBP2 CEACAM5 KLF2 OVOL2 MAGED2 ASCL2 RNF20 MAT2A CENPF AP1G2 TH POLR2J3 MAGED1 TFDP1 VAT1 CDH18 ADGRG6 BSPRY ISOC1 TMEM185A DGKQ FLOT1 THOC2 RASAL1 RET HADHB MACIR CTSC CENPU FBXW2 RAC1 ZNF823 IFT46 MPST EIF4E3 PIP4K2A CABLES1 KIF4A MTSS1 ANKRD33 FAM241A METRN EDF1 OARD1 IRX2 ASF1B CHAMP1 MRPL18 RRAS RERG GLUD1 STAG2 RUMY4 IL17RB CYB5R1 MECOM UCP2 DIDO1 OLFML3 SLX1B PLAC1 CABLES2 BTD ZNF700 FRAT2 SLAIN1 MIGA2 TMEM191B TRIR CYB5R4 CNIH2 CCM2L TTF1 A4GALT MYNN MBD4 MAP3K1 ADARB1 MTURN ABAT ROGDI TMEM245 ZNF618 SLC15A3 C12orf76 TRPM4 CKAP2L AZGP1 NAGK FLYWCH2 DONSON HAUS1 TBC1D9 TCEAL4 CDH26 BCCIP MTCL2 WBP1L MIMS2 HSPA1A ZNF160 C1GALT1C1 DNMT3B ECH1 RALGPS1 IDS RYBP ADORA1 NRCAM CALML5 SLC25A42 TAGLN CBLB NHERF1 OCEL1 NPDC1 MBNL3 C6orf141 PTPDC1 GALNT10 RBM24 EPS8L1 SPSB1 RTL8C TAF4 AGR3 CSTF2T CCDC74A SEC16A CLN3 NOSIP ITM2A ISG20 ST3GAL4 ARRDC1 HSD3B7 SLC2A8 PNPLA7 RAPGEF1 MAPT SNX4 CMIP CDK5RAP2 ANKRD9 CENPA KIF3B ACADS HACL2 RIPPLY3 NADSYN1 LRRCC1 CFAP206 EFCAB14 CENPL SYTL5 FNBP1 CDSN NEDD9 MCEE MORF4L2 SLC38A1 FCSK ARMC10 EPHB4 PNCK CAP2 PDCL PGK1 KIAA1671 MACROD1 WIPI1 ZNF630 ADAMTS19 SNX21 CCDC83 GPSM2 DBP ATP6AP2 MAN1A1 ZC2HC1A SPAG9 MAU2 HPS1 CDH1 METTL13 CAPZA1 TIGD7 FOXC1 CXCL12 ZMYND8 H2BC21 RHOB MARVELD3 ANKRD36B NHLRC3 PAF1 PBDC1 CTSF ABCC5 WFS1 GALT PRKAR1A STARD10 LAMTOR5 PSMC2 XBP1 JARID2 CSPP1 REEP1 CAPZA2 PEDS1 SPACA9 VPS28 RBM48 GINM1 HENMT1 CHMP2B DLG3 PCBD1 BRI3BP UPK3B SLC16A2 ITGB2 NSMCE1 PLLP OGA ENPP4 ELAPOR1 DCBLD2 CLIC3 TUBB8 RMI2 ATP5MG DIAPH2 CPNE1 CUL4A KDM5B ESR1 NUDT2 B9D2 ZNF594 COBL MPHOSPH9 KLK3 SLC39A8 NINL TOB1 PPP1CC DEF8 SLX1A ABCA2 TACSTD2 AAR2 AGR2 TNK2 ALPK1 IQCK RDX TSC22D2 ADCY1 PTPRN2 PDZK1 ATXN1L BCO1 SAPCD2 COL5A1 SVIL ELF3 ARRB1 MED22 ZHX3 TSR2 NFKB2 HNRNPUL1 NPC2 EXOC6 HLA-DRA COL9A2 BEX3 NECTIN2 IGF1R TANC2 AKR1C4 AURKA RAMP3 H2BC5 FARP1 SEC22B TMEM132A CHD6 ALDH4A1 FAAH2 P2RY2 KATNAL1 ESPN MAN1C1 NPEPL1 TIAL1 UST SLC71A2 DNAJC12 GABPB1 UBE4A STK4 HMG20B MED25 DCAF8 SYTL2 PPDPF TRIM8 RABL6 CEP15 YIPF1 TRIM45 MMUT RPL35 RNF34 DNAJC4 GDI2 SLC8B1 LIG1 CTSA AMMECR1 ZNF33A TMEM109 ORAI1 ATF6B SLC66A3 DMAC2L DEGS2 RPL18 ORC5 IGSF5 RUNDC3B WDR5 INHBB TGFBI MAPKAP1 RNF39 RNF38 TST GLMP ZNF296 ZC3HAV1 CABCOCO1 NR2F2 GLA C5 CHAF1B PRIM1 GSN EEIG1 SEMA6C ZNF490 TNFRSF18 GPD1L ANAPC16 TEX2 CCDC22 HBP1 ACTL6A GTF3C5 ANXA6 FA2H FAM178B CLDND1 ARPC5L PDK3 TOR1AIP1 RNF115 NDC80 GNL3L LAPTM4A ZNF865 UBA3 PIM3 SPSB2 THEM6 HECTD4 CHPT1 SSNA1 KRT15 RFTN2 TMSB4X BARD1 C2CD2 FCHO1 ACP2 CAPN9 DNAJC30 PQBP1 VAMP7 NONO ATP8B2 PIGT CHST7 SMIM29 GPRASP3 CALM2 VPS11 TMEM150C BDH1 ZMYND11 ANO7 KLHDC9 ACBD5 ZNF480 TESK1 RBL2 SPTLC1 RFC5 THOC6 PTBP3 PLS1 DSCAM SLC25A5 ARAF SPNS2 PLPP1 ENPP5 EPS15L1 RPA3 GNAQ H3C10 PTPA TPM1 PAPSS2 DIXDC1 C12orf60 PLXNA1 ENDOG INKA2 MKI67 SMG9 PTBP2 NRIP1 PGR LGALS1 PPP3CB SULT2B1 GNPDA2 RPL13 BMERB1 SOX13 H3C7 TGIF2 STRADA DNAJB12 LCP1 GSTO2 MESP1 GGA2 NCAPG2 ZNF467 MUC1 REPS2 RNF113A CAMK2N1 GDF15 UBQLN2 SLC25A29 SOX3 RCL1 LGALS3BP TDRD7 UVRAG SPIN2B NFKBIZ RAB11FIP1 RHOBTB3 NEBL GREB1 TSPYL4 PPP4C GRB2 ZNF473 HAUS4 VPS37A ATG3 STX2 PRC1 IFI27 RUBCNL ARL6IP5 GPKOW TMPO MNS1 MATN3 CTSD TULP4 PLEC SPANXA2 ATXN1 AXIN2 NCOA4 GNE PTPRE SOX2 PRRG1 MRPL43 ELP3 IL4R PCID2 ZDHHC12 EIF2S3 ASB13 ADAP1 PEA15 HNRNPH2 CHTOP ATP1A1 SELENOM PPM1E SLC16A14 SH3GLB2 TIPARP BNIP3 DMPK TACC2 CDKN2D PTRH1 NEU1 BCKDK FGD3 RNASEL PSMD5 TCEA3 RBM12 DNAAF5 SACK1E YIPF6 ANKRD34A COMMD3 CEP70 ABCC2 PRMT2 ECHDC2 GASK1B ADNP YPEL2 QSOX1 ZNF789 ZNF274 ECT2 ADO HLA-DRB1 DIP2C TPD52L1 SNX15 TESC CAPN13 PMPCB SNX5 DAZAP2 KRT23 UAP1L1 CA5B NMD3 TSPAN13 BCAT2 HLTF YPEL5 DGKA PPP1R13B FAM50A SAP30 ACOX2 TMEM60 MAG LTBP4 PCLAF LMNB1 TSPYL5 ASB9 TMEM26 DHX40 CFAP410 PTS CTSB FXYD4 FXR1 UNC5A BIRC5 C3orf52 SEPTIN3 XPR1 MT1F PIK3IP1 SHH SYPL1 PACS1 NUDT7 UGCG CA2 BCAS4 HDAC6 SPIN1 PIGC SNTB2 ABLIM2 BCL2L12 PHTF1 PRPS2 CLIP1 DOLPP1 ARMCX6 PABPC1L2A PSCA AHNAK HYI NSMCE2 JUND ANKRD50 GFRA1 MRFAP1 S100A13 WDR37 ZSCAN26 H1-0 TPP1 AOX1 PYROXD2 H2BC12 GDPD3 TEAD2 ZNF606 GTF2E1 TUBA3D UBE2S TK1 RIN2 ACP7 ILDR1 ANAPC13 MYBL1 BLVRB WDR13 ZFC3H1 PLAAT3 BCL6 FOXO3 IRF6 KIF14 NFATC2IP CAV2 ANKIB1 IGFBP4 TRMT5 PKP4 PIGM PODXL AHI1 MGLL DNALI1 SNX30 ZXDB CCDC85A SRPK2 LHX4 ZWINT PRDX3 CT83 ING3 PBX3 COIL GGH IGSF3 LCOR SLC2A1 ASCC1 MEGF9 MAPRE1 CAP1 KLC3 KLHL24 RPP25L GPRC5A INPP4B FKBP4 FUT4 WASL B3GALNT1 CANT1 KRT18 SERPINA3 PPP1R3C STC2 KIF20A STMN1 RAB37 ENTREP1 TMEM120A PEBP1 CYP2J2 BAG1 WDR72 ATM USF2 CALCR TSPAN31 LDAF1 KCNK6 UPF3A CRIPT ANXA11 SUV39H1 PTPRF EXOSC1 PIGB HS1BP3 TGIF1 ZNF615 CLSTN2 KIF3C PMM1 RTL8B SNAPC3 ASPM LUC7L RPS6KB1 ANKRD13A OXR1 ENOX2 GHDC C3orf70 GUSB TOMM7 CPM DYNLRB1 PAK4 VSIG2 MAFB IGF2R VAV2 FEZ1 RIPOR3 GPC1 EPS15 NDUFB4 PWWP2B LDOC1 APPBP2 AIMP2 COBLL1 PIK3CB PPM1K ZNF627 FBLN1 OTUD1 TCFL5 HSDL2 SP1 GNA12 C17orf58 HK2 STK38 PMP22 FBXL16 MRPS16 CENPE JUP CLDN23 GCOM1 LIPA RMND1 ZMYND19 CHRM1 ARID2 PKIB ACKR3 TMEM181 EFHD1 TRIM37 KLK8 TMEM70 C1orf115 SLC27A3 SALL4 RBMX EOLA1 GABARAPL2 RXRA KCNJ8 PRSS23 VAMP4 SNX3 SDC4 MICB COPS8 IRX5 PTPN3 BCL2L1 OLFM1 MSMB CD47 MYO5C PLK2 WTAP TRIM47 LMBR1 KMT2C ZDHHC3 TLE4 PITPNC1 TMEM106B FTL DYNLT2B HSPB1 MICU1 PPP6C ARHGAP1 CD24 DNAJB1 CXCR4 TCTN1 TLN2 FLNB HAGH CGGBP1 CALCOCO1 DCPH1 ZC3H7A ACOT1 ZNF189 TMF1 ZNF703 ATP7A PIGA BEX4 HERC5 EXOSC3 STAU2 MLLT10 C1QTNF6 IFT122 ATP9A ADCY9 ZC3H14 SLC9A2 CRAT HBA1 NDE1 IMPA2 UBQLN1 TPK1 ANXA2R TRAFD1 UHMK1 GSE1 TGOLN2 GNG10 RPS11 CARMIL1 AP3M1 TENT5B POLR2J2 SPANXD TMEM219 GPR68 DUSP4 AFF3 EVL KIFAP3 SEMA3C HYLS1 RHOC ACOT4 PLEKHA6 RBM42 PTPN1 MYB ERLIN1 PXMP2 SIDT2 RABGAP1 TPBG ASCL1 ATP6V0A4 VAV3 LPAR5 CEBPA RPS6KB2 GRK2 CBX4 SLF2 TMEM160 KLHL9 CUX1 TTC31 QKI RPL7A PIERCE1 ZDHHC9 TSC1 TPM4 NCAM2 RESF1 PABIR2 MRRF PPM1B TMEM64 PILRB PRR14 SKA2 SLC27A1 SFXN2 CERCAM STK26 IRF2BPL MPC2 DOCK11 OGT IRF7 TMEM14A BCAR3 PRR15L BCL3 PCMT1 ZNF75D INF2 LCMT1 RPS6KA2 TMEM106C PLCD3 PIM2 CDKN1B MID2 BBOF1 BORCS7 XK BRD3 ATP2A3 FRK PRPF6 ZNF318 IQCN SESTD1 ANK3 PLA2G10 CDC42EP4 GATA3 SURF4 ZFP36 TMEM205 FBXO2 SERF2 SDHAF1 CNBP CYP26B1 RFX5 MKNK2 SLC24A3 MYPOP CEMIP ARID1B ZFP36L2 PPP3CA GSK3B SELENOT PRPF18 PEX11A PKN1 SNX29 PABPC1L2B KLF4 NR2C2AP PPP1R11 DOLK PIGQ MPPED2 PSAP SMC2 NUDT3 DDX43 TIMP2 PXMP4 TFF3 CARHSP1 HIP1 DTX2 GRTP1 BTG1 N4BP3 POLA1 PLEKHB1 KRT17 PC TMC4 HSCB C9orf40 DOK7 RC3H2 CDK7 GPER1 GINS3 STAM ERP27 AMFR RNF32 PDXP IER5L OSBPL2 SMIM14 ELP2 TMEM268 NIPSNAP3A CALM1 SULT1A4 FAM20B PSMD10 TLE1 PRDX4 F11R SLC9A6 URM1 ARPC3 TPR TESMIN GATA2 LY6G5C NIBAN2 VCF1 RPS25 SLC7A2 FIBCD1 CLDN3 TM7SF3 PAXX HCFC1R1 RNASET2 CDC25B SCIN IFT74 NINJ1 RAP2C GLCCI1 SYTL1 WAC SPIN4 LYPD6 MTMR11 PECR ERF SH3BGRL DYNLRB2 HECW2 VPS37C SNX12 PRPF4 LHPP WWP1 DENND4C TINCR GNA15 SPTSSB FREM2 BUB3 RBM12B CEP112 NR1H2 IGDCC3 SDR16C5 SPDEF KPNA2 SRSF6 CTTNBP2NL ATP6V1B1 ZNF350 SWSAP1 PDGFB FBP1 SLC25A30 SLC25A25 CDT1 EGR3 PHKA2 ARSG POLR3GL ALKBH6 MAP4K3 CDK5RAP3 GRB14 MPZL2 DARS2 SDHAF2 SF3B4 SPANXB1 MFSD1 GNA13 ATP6V1G1 CAV1 GNAI2 ACTG2 SCN1B ARMCX1 PHF21A EFEMP1 ZHX2 EPOR CEP162 LRSAM1 LRRC8A DSP WDSUB1 HS3ST3A1 PKMYT1 UBA5 AMZ2 AHNAK2 TMEM126B RAB3D ABTB1 ZSWIM8 EZR GAN NRP1 SNX10 ARCN1 HES6 PHF11 HSD17B11 LYSMD1 CRY2 H2AC6 LYPD6B C19orf33 GPR37L1 ESYT2 AP2S1 RTN3 APMAP ELOB PBK ADIRF ZNF17 ADHFE1 KIF12 RAB11FIP3 LAS1L TRMT112 TFF1 STRBP PLCB1 PRSS22 SPHK2 ZSCAN18 PREX1 ZNF32 ARFGEF1 MYO5B EOLA2 FZD4 OXTR MYRIP PRODH CMC4 FUCA1 RBM18 TCEAL3 PCP4 TNFSF10 ERLIN2 DYNC2I2 CORO1B GLDN CARD19 ZFP90 MRPL35 CACFD1 DPYSL4 PODXL2 SIAH2 ZNF816 PCSK1N AFAP1L2 FAM234B NDUFB6 TBC1D13 LOXL4 HSPA1B TMEM18 SPINK1 EEIG2 PDE3B ACO1 SCUBE2 CSRP2 ZBTB43 VMP1 ACAD11 LRRC26 ZNF33B GAPVD1 SLC15A2 CTPS2 CA4 PRR11 UXT SLC25A14 KLK6 GBA1 DOCK8 SORT1 ZG16B KAT6B HILPDA NUDT16 RFC4 IL13RA1 GOLGA1 UBE2C MAD1L1 MAP3K3 MUC5AC TRIM32 MCTS1 TIFA CRNKL1 SLC35C1 DOCK6 GLE1 OLFML2A RHOD PIK3R1 SET MB21D2 CHURC1 DECR1 RDH13 ADAMTS9 AKR1C3 FOS NRBP1 GALC DLL1 RPL10 CRABP2 MGP ATP6V1A FAM25A S100A6 CCDC117 GNA14 RHOU DUSP5 ALAD ISCA1 CD58 RB1 KIF11 CRACDL SLC2A10 ZDHHC22 KLF3 S100A14 LSS MUC20 IDNK KAT2B BOLA1 BMP2K PLPP2 SLC12A2 MKRN1 ARL3 HINT3 LMNA CDK19 DENND1A CD163L1 ANXA9 SUOX SYK ZXDA EIF4A2 ZFP1 AMDHD2 RBP7 NOP53 TRIP6 WDR19 ACOT2 PKIA THUMPD1 HMGN2 MAPK3 P2RX2 SLC25A40 ZFYVE21 H4C1 ZMIZ1 MEGF6 TGM2 MYADM CAPS COPG2 ABCA1 TRAPPC4 DNAJC25 LRP3 P2RX4 RBMX2 GBP2 HCK SCML1 RTN2 NT5DC1 RELL1 NXNL2 NAPEPLD GFM1 RAB8A SUSD3 RAB1B MRI1 ZNF302 ZBTB33 SSH3 LAMP2 PSMB7 YPEL3 SLC44A1 RENBP TBX2 KRT19 ZSWIM1 ARPC5 POLE3 ENTPD8 PCDHB12 COMMD1 ALDH16A1 MCCC2 HEY2 TXN SNX16 HSH2D POLD4 BOLA2B HACL1 SACS H2AJ TSC22D3 LPAR2 PAQR7 CCNF DDAH2 CHST15 COX7B MEAF6 FAM110A SRARP ZNF134 DHRS4L2 MYLIP LPCAT1 LAGE3 HAUS7 PPFIBP1 C1orf21 CDC26 C12orf56 GSTK1 REEP3 TMEM203 CALHM3 TCIRG1 UHRF1 KLK12 TAOK3 MGMT GJB7 CALHM2 HPRT1 CDC42EP5 DCTN3 EXOSC2 DEMA1 TENT5C CHRAC1 PAQR4 IFT140 TC2N AMOT NBL1 CELSR2 GADD45B ATL2 HDAC11 POLR1D BNIPL ARHGAP33 NUMA1 SGK1 C9orf152 ASF1A PICALM CETN2 MB IFI35 RASGRP1 OSR2 SLC9D1 C14orf93 FGGY ABHD11 SELENBP1 CDK1 ODF2 SDCBP RBM3 HNRNPA2B1 STMN3 MT1X CGNL1 SERPINA5 COP1 BTBD3 CYB561D1 RAB11A RBPMS H2AX PPP1R3D WDR45 APOD PIAS4 RO60 GP2 PAOX CYP1B1 SULF1 SACK1D FAM13B SLC37A4 EEF1D RBBP9 MID1IP1 JADE2 KIF22 NRARP ELMO3 CEP350 NMNAT3 DCAF6 KRT13 RAB17 LYPD3 ABLIM3 SNRNP35 TSEN54 APEX2 ABCB9 TCP1 ITPRID2 TCEAL1 ZNF16 RAB29 SGK3 ANKRD35 DNASE1L2 TMEM38B ZBTB34 DCDC2 RPS15A ABHD2 JAK1 FEN1 SYBU FHL1 RHPN2 ST6GALNAC4 NUDT1 NUCKS1 TNIP1 C18orf54 TAF9B SEPHS2 LY6H LDHD FGFR4 PIGP AP2A1 MYOF FAR1 PTOV1 ELF4 GK RNF5 SHROOM2 ZNF792 MEIS1 SLC6A14 EPB41L5 INIP RBBP7 ELAPOR2 PLCG1 NOTCH1 JADE3 DENND5A FLRT3 ITGB4 ALCAM BSCL2 ZNF185 CUEDC1 FOXA1 PHF14 GTF2H5 FBXO21 GINS2 TFAP2C MXD3 SEPTIN5 TYK2 NEURL1B SNX24 SEMA4C KLHL13 TMX4 NEDD4 INO80C NME4 ALDH6A1 KLK11 H1-10 IFNAR1 CKB NEDD4L EBP NOXA1 ELK1 NR5A2 DTL DIRAS2 PTEN LONRF2 SUMO3 IRS2 CCP110 RMI1 TMEM14C SLC1A2 ZNF84 HCCS ZNF586 IRS1 UBE2T RGS22 H2AC25 RDH12 DCAF16 FXYD3 ERCC1 ULK1 KPNA4 LFNG FBXL8 MAOA DLG5 BAG3 GNPTG CHLSN NAPRT PIGX SCAND1 JAK2 ITGB1BP1 SYCP2 SLC25A43 CAPZB TLK2 BEX1 CAVIN1 MAPK13 MAP6D1 HELZ2 ATP5MK DIO1 RRAGB PDCD2 S1PR3 SMC4 CEBPD NT5DC3 FZD9 SMS NETO2 NDUFB11 SH3KBP1 TAX1BP1 IGFBP2 AAMDC TSPAN1 TINF2 RAB9A ECPAS SACK1B S100A16 SPTLC3 PPT1 DNMT1 LASP1 EZH2 GDI1 ZNF565 ZNF213 CCN5 ZNF182 IVNS1ABP BACE1 CUTC ABI1 MC1R CEP55 ZNF564 KLHL35 FHDC1 OCRL PLBD1 TAGLN2 CCL28 DYNLT1 DHTKD1 LXN SENP7 LARGE1 CKS2 PHF19 MVP TTC3 NDUFA8 DNAJB6 RAMP1 ALPP SLC39A6 ZNF260 CBX3 IFIH1 EGLN2 ZRANB2 CFAP276 SLC39A4 TMEM254 PLIN3 PRXL2A PTGER4 ATG4A PDGFRL C6orf52 ECD MMGT1 ACBD7 TSPAN14 RLN2 SHROOM3 HEBP1 SUSD2 HLA-DRB5 YBX2 DYNLT3 SASH1 KNTC1 DHPS ZNF69 RBM17 IGBP1 ST6GALNAC2 PEX16 LAMP1 KRTCAP3 ERI2 COMMD7 CSNK1E TMEM168 RSU1 SLC5A6 ISY1 SMPDL3A CBX7 MSI2 SUMO2 VEZF1 FANCG CDH3 GEMIN8 RAX2 SHISA5 SERTAD3 TSPAN15 DNAAF1 NUCB2 ARL2 CDCA5 NPIPB8 CHD4 CALM3 CAPNS1 HIBADH CITED4 MBOAT1 KLF9 SLC35E1 ACAT2 SECISBP2 GPSM1 CYSRT1 ATOSB MLPH SLC16A6 CACNG1 TPRN SLK AMTN RTL8A SEZ6L2 SPATA2 NDUFA1 COG5 PGBD3 FAM168A RBL1 ZNF75A TMEM216 RNF103 DNASE1L1 LDLR SPSB3 PGCKA1 SGCG SDR42E1 SMARCA2 CREB3L4 OSTM1 CLTA ANO6 LRRC20 TMEM139 PCDHB3 TPX2 IL6ST GRINA FABP5 NT5C2 RAB31 GPR160 MSRB1 PLP2 MAP3K4 CMYA5 STARD13 OSTF1 KRT8 ABHD17B PCDHB16 CD9 FCHSD2 MED29 CNPY4 ZBTB26 CDK9 CSTF2 TRAPPC6A ERBB3 ERV3-1 SIGMAR1 RABEPK CA12 CD59 SLC25A1 PPP2R5A RGS9BP RUSC1 PAK2 ZNF443 MOV10 SPANXA1 LOXL1 VMA21 CENPN PLA2G4F LHX6 STC1 LYNX1 COXFA4L3 SNX8 CXXC5 CD99L2 FAM120A COX7A2L MZF1 HLA-DQB1 SLC35B3 NUP62 MCM2 NECAB1 LYRM1 SFR1 BOD1 TOP2A PCDH19 CUL4B TMEM91 FOLR1 DEPTOR HDHD3 ACTR1A ENO2 ABCG1 RPL18A SMU1 NTSR1 SYTL4 LRIG1 HACD2 WDR47 ESAM FAM120AOS RPL12 CIART UBE3B ADAD2 UBA52 COX6B1 CTSL SHTN1 CEACAM6 ELOVL2 URI1 TRERF1 MBTPS1 PLIN2 DNAJC9 ARL2BP MGME1 KIFC1 ZNF280D TECR EML1 ALG13 GCA PCMTD2 YPEL1 H3-5 NKRF PCDHB4 SEMA3B CYTH2 NPHP3 KLRG2 RRAGA FAM110B SLC1A5 CYB561A3 TIMM17B RSPH3 RAB27A THSD4 HSPA2 FBXW5 TMEM141 SIX5 GDAP2 STK24 STAT2 VPS26A SLC25A24 HLA-E CA8 YWHAH PLA2G4C RPRM SLC44A2 TESK2 TRIOBP WWOX MXD1 PPP1R2 FOXO4 CCPG1 NELFB TM7SF2 TUBB4B CROT ARMCX3 MYO6 OXA1L NET1 ENPP1 SMC3 PTPRK IGSF1 HCAR1 C1orf54 SPOCK1 SUSD1 HLA-DRB4 TMEM164 VKORC1 PLPP6 PCDHB13 MINDY1 ACTMAP RABEP1 CITED2 POF1B DPYSL2 EXOSC6 PRPS1 ENKD1 GPR137B VAMP8 NSMCE4A STX8 RACGAP1 MRPL48 COX17 CENPQ LDLRAD4 PCBP3 CLDN9
Column: 13058_2020_1359_MOESM3_ESM.xlsx-MCF7_UpR_STRING-Unnamed_1
Caption: TAMR (full list of genes and pathway enrichment analysis is provided in Supplementary file **1**)  Additional file 3: Supplementary file 1. MvsT_DE Genes and Pathway analysis

Genes (1827): LYAR PKP2 STAMBP UGT1A6 MRPL21 RRP15 ZNF770 ECHDC3 SLPI CCDC32 UNCX SLC39A3 EIF5A VGF GAPDH ST14 STEAP3 MCCC1 RRP1 RPL8 SAMM50 AMPH MYDGF MNAT1 ALB UTP6 CEBPZ UNC45A PHF10 TYMP SLC27A2 GCLM IFT20 MRPS31 ABCC4 SMARCD1 LGALSL DBN1 MAPK1IP1L GOT2 ARID5B POLR2D KLHL2 LIMCH1 RPP40 RALGAPA1 DAPL1 TRABD ASAP1 COG2 TMEM131L USP14 PANK1 HSBP1L1 RTN4IP1 SDHAF4 STYX PLEKHG3 TMEM39B YDJC SETDB2 MAP3K5 STAMBPL1 ERAL1 SHISA3 EI24 ELF5 DIMT1 BCLAF1 UTP23 CANX IRX3 FOLH1 TMEM263 LYSMD3 MINAR1 PGAM5 SLC33A2 MYC SREK1 DSE ABHD14A TOM1L2 PPM1F TMEM123 SF3A1 ARF3 CPT1A CHCHD10 WDR12 MTMR14 SLC4A7 TP53I3 PTPRA RRP12 FLNA LPXN SKIDA1 EIF2AK4 AUP1 ACADVL GART FST EPAS1 L3HYPDH TGDS HRK TYW3 GTF3A GPC4 BRWD1 MRPL12 RPS27L GNL2 NPNT DHRS7 MAF BMF RUNX2 RNASEH1 SLC38A6 RANBP1 EMC8 CYFIP2 AKR1B15 SMPD1 GEMIN2 MRPL20 RPS19BP1 DUSP14 NGRN TFAP2A MAPK1 PLEKHH2 NDUFS5 NIBAN1 SMARCAD1 SRPRB CES2 MRPS27 ATP5MC3 DBNDD2 GLB1 GXYLT1 ACAA1 VEZT SLC25A46 SDR39U1 GEMIN5 STRN3 KCTD1 ANTXR1 PRNP RPS15 MRPS18C NIPAL1 ITPA PPP2R2C EIF3I TMA7 TANK CLHC1 LYPLAL1 HEATR3 CLDND2 SMCO4 ANTXR2 ORMDL1 SH3TC1 ALG5 MRPL15 TSPAN8 HERPUD1 CLPX CRADD FAM168B ANAPC4 BPNT2 RAD51C HSPA9 MEMO1 CLASP1 LAPTM4B PPAT CNIH1 RPLP1 TICAM2 SF3A3 DNPEP HNRNPAB CYB561 UQCRHL IDH1 GCNT1 ZMAT3 PAWR SPRED1 ETV5 SCNN1A CRYBB2 POLDIP3 BPHL FHL3 CDK18 ZNF593 DAAM1 F2RL1 PPP4R4 CSE1L GALE ELAC2 MRPS5 CD320 FDPS TMEM114 SPRY4 THOC1 SNRPF DDRGK1 GSR ALG11 ATP1B1 ZNHIT6 SLC3A2 TUSC3 PRDX2 BACE2 ZW10 COPS7B VGLL4 GFOD1 WDR18 MNDA CTHRC1 MANEAL TTC1 EEF1B2 TRMT61A PPP1R14B TIMM21 XPC JADE1 SPAG7 RPSA2 PLXDC2 GTPBP6 BCCIP SYNM NCK2 MSX2 C1QBP LAP3 DHX33 UPP1 SERPINH1 SGCE RHBDD3 SELENOI ENO3 GOLM1 GLS2 GALNT18 NSUN5 SLC49A4 MEX3B ZNF319 PTK7 C8orf33 MKKS GNPNAT1 LAD1 IFNGR2 TSTD1 COX10 NDUFAF2 KDM1A TBC1D2B CSTF3 ATOSA CLEC11A CHKA CPT2 PES1 PGM1 PAMR1 NAE1 PITPNM1 FKBP10 TSSC4 C1orf116 PARVB SNTB1 ADH5 PAX9 NPC1 JKAMP MAP2K3 PDIA6 SLC29A4 NUDT16L1 CRELD2 SZRD1 DUSP12 NIFK TMEM158 UQCRC1 MTX2 KHDRBS3 SIMC1 CLDN1 CRTC3 WRN RPUSD4 TSPAN9 DPYSL3 HMGCS2 SLC37A3 SSR2 MNX1 ZDHHC8 UBE2J2 CNOT9 DYRK2 SLC37A1 ROMO1 SMAD9 SLC39A14 NHP2 QPCT CBFB WDR74 POLR1D ZMIZ2 MRTO4 ANKRD1 PPP4R3A TAMM41 ZNF22 POLRMT DESI2 SCD5 AGBL5 SRD5A1 PURB TSPAN33 FCMR NUP155 SHC4 RTKN NIPSNAP1 USP4 NDUFAF4 RAB32 HOXC8 TMT1A JPH3 ONECUT2 BSG CHDH RNASE4 SLC7A1 PSME4 CADPS2 EMC1 GPR180 HNRNPH1 DNAAF2 TRAPPC6B DLX5 PMM2 PRR5L CPE HIBCH LTV1 SLC50A1 RFTN1 AK4 RAB3GAP1 ABCF1 TMED9 MRPL23 BCR AHCYL1 ATF3 FSCN1 VPS33B TUBA4A NUDCD2 ATP6V0E2 MSH3 DDIT3 ARHGEF18 ELL2 MFN2 ACTR1B DNM3 HAGHL MYO10 VASN DERA PXN SINHCAF AK2 TTC8 MRPS10 HDGFL3 MAP4K5 WARS1 GNL3 SERPINE2 FERMT2 ATG16L1 BTF3 MGST1 PCK2 DNAJB9 CYBRD1 CPSF2 EIF4ENIF1 EIF2AK2 ARID3B TMEM184C FRMD6 NSMF TIGAR GLRX5 ESRP1 CMTM3 KDELR3 PITHD1 EXPH5 KANSL3 HTRA1 DHRS11 NSUN2 PARP12 CTXN1 ARL4A MGST2 SNRPD3 LGMN TYW1B NFXL1 LRRC75B CNFN TCHHL1 LRRC37B PRCP PCSK6 HECTD1 TWF2 IPO4 STRADB SEC13 KCNG1 FJX1 SH3BP4 BTBD7 RGS10 TRAPPC12 USP39 CNOT6 EPHX1 CSRNP1 ERCC3 GCLC PROS1 MACROH2A2 RPL36 PALM FBXL2 SHMT2 ZC2HC1C CHCHD6 ZDHHC5 ITFG2 SDF2L1 SLC39A7 ELOVL6 TYRP1 NR2F1 CDKN2B KLHDC2 DLAT ABCE1 GOPC CYP1A1 PON2 HSPB8 PRRG4 ME2 PLEKHO1 MKRN2 BTBD1 PDIA4 ACAT1 COCH HEY1 NKTR COPS7A CD276 PRKCH UBE2J1 ECE2 SEC14L1 UQCRQ MARK1 RPL34 SMAGP MRPS9 STARD7 MTA1 BASP1 UGDH ATP5PF SMPDL3B P3H4 ECI2 EIF1B DPY19L1 NDUFA9 CTSV NIPA2 TARS1 C1orf52 IGFBP5 SMARCB1 ATP7B BCS1L ERO1B SRRD EIF4G1 PIAS2 INHBE E2F3 IDH3A KNOP1 THOC3 GAMT SLC22A17 RAP1GAP HARS1 CDR2 DCUN1D5 TALDO1 CD8A CLBA1 AIMP2 APEH VMA22 CAMP EXT1 PHAX SELENOK STRAP STBD1 EFTUD2 PIGY MGAT4A CASP4 SKP2 METTL6 ERRFI1 FAF2 PELI2 BID PPIAL4A GULP1 ASAH1 SRP68 TBX3 RDH11 PLRG1 SMAD6 MUCL1 TM4SF1 MIF MAX NUPR1 CYB5D1 TMT1B ARHGEF2 SLCO4A1 ETFA C1orf198 EXOC5 POLR3G UBTD2 LRP8 PTPN13 SRRM1 MCAT NOC3L MGAT1 CISD2 PDE5A CYSTM1 DUSP6 ACADM GEMIN4 DERL2 FBXO7 MTO1 PDZD2 RTRAF ARSB SPRTN SLC7A5 MIA2 BRMS1L CRYZ EOMES C17orf100 PITPNA RCAN2 METTL1 SBK1 LANCL2 ETFB GAD1 RPS6KA1 CXXC4 PSME3 STARD3NL ATP5ME MAFG SMIM20 ETNK1 DDX11 GCH1 CHD2 GFRA3 NIPSNAP2 SH3D19 ACLY MRPL36 CCDC88C MDK TRAM1 KIF1A GORASP1 MTFMT ATAD3A SPINT1 PMAIP1 TIGD2 ORC2 PDLIM1 BMS1 DDX41 SRM PNN OCIAD2 JMJD7 RNF114 BAIAP2L1 IFRD1 TRMT13 WDR33 EIF4H TNFRSF12A N4BP2L2 PLEK2 GBX2 CCDC92 PABPC1L WNT5A ENTREP3 KTN1 NIF3L1 FRAS1 DENND2C SRP54 DEXI NAB1 ZNF451 ZNF839 SLC25A18 VGLL1 AEN AKIRIN1 ANAPC1 GYG2 NARS1 TMEM47 LPP NUDC SIX4 NCBP3 ZZZ3 FOXD1 MRPL2 PCBP4 NICOL1 EHF S100A9 NACC2 EDN1 TMEM52B SPECC1L DTWD1 LARP1B PMS2 MRPS18B MPRIP RPE TARBP2 IDH3B TLCD3A CHCHD2 IFRD2 MTARC1 DPM3 DMRTA1 BEX5 OLR1 FBXO33 TDG TMEM185B URGCP LSM12 TRIM41 INSIG2 ALDH3A2 PMEPA1 REEP2 PLOD1 FCRLB LSM7 RAPGEF6 ZNF558 AIRIM XRCC6 NUAK1 FGFBP2 IER5 KLHL5 KLHL36 SLC25A39 PHLDA2 POLR1H YAE1 CTPS1 DNAJC10 TNS3 RERE GJA3 IL17D F12 WTIP EIF4G2 GLS ADK LYPLA2 MRPS28 PSMA3 ABCF2 CLPTM1L B4GALT7 GNPDA1 TATDN2 TMEM125 RRP36 MBD3 NME1 DHX30 RPL26L1 LRPPRC TMEM9 CCN1 PLEKHS1 PACC1 HIC2 CCDC86 E2F4 XKR6 KLC1 BHLHE40 KIF7 MATN2 KIF21A KHNYN PTDSS2 TCF3 SNRPA1 CAMKMT MANF ACAA2 MTMR2 ABLIM1 PDXK MYG1 ZMPSTE24 EIF3D GPR137C TRIB1 BAMBI SAMD4A CNGA1 P3H2 TUFM SH3GL3 TMEM150A MATK CIAPIN1 G6PC3 NTN4 PHB2 NSMAF NOLC1 RANBP3 CCNT2 CHRNA9 CEP19 KCNK15 EBAG9 PEX10 INAVA MTHFS EYA2 EPDR1 DIAPH1 LMAN2 ZNF827 TFB2M MRPL55 POLR2B PPP6R3 DIS3L NAXE YARS1 TIMM44 TMEM243 EIF5 LYSMD2 EDEM1 NUDT11 LRIG3 SLC38A10 WDR25 INTS9 UPK1A TOMM22 FNDC3B GALNT12 LARP6 EXOSC4 PNO1 TGFB1I1 CYC1 POGLUT3 ADAP2 ITPRIP GUCY1A2 RLIG1 AFG3L2 CMTM6 ZNF142 USB1 TEX264 USP24 DHRS3 DNAJC22 SLCO2A1 G6PD GRPEL1 CHSY3 CMTM4 FGFRL1 KBTBD11 SLC52A2 SCO2 RP9 SMAD3 CRLS1 CALD1 ODC1 NDUFB9 PLEKHH3 ACSF2 TMEM43 PRR4 SH3RF1 PNMA1 CPA6 UBLCP1 TLE5 PHYH BNIP1 NMT2 DGKD TYRO3 MRPL42 ACTR10 POLR2C UBASH3B RPF1 AARSD1 KIAA0586 HSPD1 PEF1 LYPD1 SEL1L3 BMP7 PIGH HIGD2A ID3 TAF1A XPO7 STK3 COA1 AIFM2 RNF145 WDR1 ZNF74 NCR3LG1 DCAF13 C1orf122 CSNK1A1 HSPA4 HOMER2 NKX3-2 PTCD2 KLF10 TMEM156 REXO2 HDHD5 CDC42EP1 SEC11C ALDH3B2 ANKRD10 KRT10 PPIA OGDH TXNRD1 EMC6 SPMAP2 HIPK2 TMEM54 BLOC1S2 RTCB ATP5MC1 ANKFY1 LRRFIP2 NDUFA12 MIS12 ATP6V0A1 SCOC PHKB ZFPM1 ERBB2 LRRC47 SYVN1 DNAJB2 IGIP DMKN ANKRD46 TMEM165 TMPRSS3 LBR KRABD3 MRPS6 SLC16A3 SERTAD2 RXYLT1 MTLN C12orf57 ZC3H8 NOP14 TTC39C COX5B OSTC LMO4 EGR1 TRIP13 CD151 RND3 PANX2 C22orf39 TMEM259 FSTL1 COMT SPRY2 OSTCP2 BTC PCNX4 TTC4 SCD DHCR24 NMB NEK6 CRY1 ARAP2 DROSHA TPI1 PIGG PDIA5 SYT17 ZNF219 LEF1 SMIM11 VCPKMT SH3BGRL3 NAT9 AUTS2 UBE2E1 MTFP1 LTO1 ANG PAK1 MLF2 IFNGR1 TSFM ISL1 SEC23A LRP11 STX1A CDC50A UBE2E3 CCDC167 NOCT PAQR3 VEGFB MSX1 PNP ZC3H12C ZC3HC1 VARS1 TLCD1 MAD2L2 SETD4 CORO1A CCDC68 HEATR6 TANC1 ADAM17 DGCR6L SIVA1 FAM177A1 FOCAD CELSR3 BTG3 PDCD5 CASZ1 FHOD1 SOCS2 MID1 RIC8A ATP6V1E2 TMED5 EIF2B5 MCOLN3 NDUFAF8 DNAL1 CKMT1A PPIL1 EBNA1BP2 KIF13B MALL MICOS13 THAP7 ZNF704 PA2G4 LSM10 EXD2 USP5 TRAP1 ATG14 MIOS DKK1 LMAN2L CCN2 EEF1AKMT3 ACSL1 SEMA6A AHCTF1 KIF5C DYSF EAPP RHBDF2 SLC35F2 RPSA DNAAF11 METTL21A ANXA3 TFIP11 NDRG2 PRPF8 KCNJ4 CTBS RNF19A CCT6A STT3A PRELID3A RNF126 PSMA6 RAPGEF2 DHCR7 HOXC13 TOP1MT ARV1 SMAD7 TM2D3 CGRRF1 SIRPA CMTM8 UQCRH PTMS NFIX TGFBR2 UBE2E2 MIEF1 MTFR1 TMX1 CYP2R1 ZMYND15 SRP19 LYSMD4 PYCR2 BRD9 ZDHHC13 USP18 CCND3 NVL RETREG1 UQCC5 PITPNB ALOX5AP SPRY1 PRMT5 DCAF5 TRIM44 MTMR3 MRPS17 POLDIP2 RPF2 MBP SORL1 TRPV6 SETMAR LDHB F3 GTF2IRD2 ASCC2 GOLGA5 MSANTD4 FASTKD4 LUZP1 RUFY1 LONP1 PDGFC SLC29A2 FAM13A YRDC MRPS25 PARP3 GOLIM4 TVP23B TSPAN17 USO1 GTF2F2 RTL10 TIMM9 CGN GTF2A1L CHCHD4 COX5A TLE2 LNX2 LPIN1 MYO19 CRABP1 EPHA4 STYXL1 GNB1L MRM3 FAM89A PTPRB RCN1 VIM NUDT14 ZFP36L1 GMFB SPHK1 ERI3 MPLKIP PPIL3 PWP1 CAPN2 MAPKAPK3 SATB2 UBE2H INPP1 PDE1A PRKDC NUP37 MRPS35 LRR1 ESRRA SERINC2 ITGAE SAAL1 RAB24 PFAS ENOSF1 CIBAR1 RPL13 OXSR1 SCARB2 PTPN4 SNU13 GPD2 ADGRG1 CAMK2D NOP16 NCLN NT5C3A MRPS21 PRKCZ WDR36 RPL36AL SRI KRT86 RCC2 ERO1A TOMM34 FAM167A RPL23A MAP2 TSPAN5 PRMT3 PDE9A ADPRS PHLDA1 FAM174C PSMC1 NDUFAF6 FKBP11 RRM2B HNMT RPAP1 FAT1 SUCLG1 RBCK1 TM2D1 TRIM2 TSC22D1 EGLN1 RRAS2 ETF1 GPX2 LRP5 GOLT1A PAK1IP1 VOPP1 EFNA1 FAM20C ZNF35 DDX18 AADAT THOP1 BCAS1 USP46 RAP1GAP2 EXOSC7 TRIM61 UQCR10 CYBA TTLL12 CLYBL PLD1 HSD17B12 DGCR6 MROH2A PRORP PALS1 PREP TP53BP2 INTS14 SEC61G SUSD6 VASH1 PHF20L1 PLEKHF2 PRR7 MRPL32 RBMS2 RANGAP1 TMEM35B ACIN1 LZTR1 CLSTN1 TMEM131 FBXO32 AIG1 SPATS2L RNF213 ZNF197 DENND11 LARS1 BEND7 STK40 TACC1 CNOT1 FBXO17 KREMEN2 PFN1 EPOP NCOA7 TMEM237 FAM171A1 ARIH2 PRDM4 TUBG1 NFIA TBCE LMTK3 GJB2 FSTL3 RASEF ATP5F1B MYOZ1 MBNL2 PPIE TUFT1 MRPS26 FICD TBC1D4 OSBPL10 BACH2 EDC3 ACVR1 JDP2 SLC43A2 SLC25A22 OAF ACSL3 TSEN2 RNF187 HOMER1 AMACR ADCY3 CCT2 DSC2 SPIRE1 ADSS1 POLR1C NUP35 MKLN1 PKM KICS2 PARP8 DELE1 ARNT2 CCNB1IP1 SOBP FYN INPP5J FAAP20 KANSL2 ACP6 DUT L2HGDH INTS10 POLR3B ANKRD22 SNUPN PITX1 WDR43 CCDC24 CCNO PSPH CDKN1A WLS ADGRV1 MIDEAS CYB5A ASPHD2 MTHFD2L LCLAT1 PROSER1 PAPSS1 PTPN9 ACACA MAK16 RWDD4 CHPF UCHL3 SEMA3E DPH2 PPP2R2A ADM ATP13A5 PCCA MED16 IFNLR1 GPR37 RAI14 GDPD5 ZNF462 STOM RNASEH2B COPS3 SOWAHC MRPS15 PSMC6 MAP7D1 SLC19A1 NIN EIF6 PIR UBL3 ITGAV SLC12A8 INTS3 VWA8 JUN MRPS24 CYP4V2 MYD88 SLC18B1 SEC61A1 MFGE8 FBXO22 PRR3 GABARAPL1 DCAF17 TPM2 FMNL2 HOPX PACSIN2 CA14 LLPH PRKAR1B LAMB1 SUMF2 TIMM8B TMEM191B DYNC1H1 EIPR1 BHLHE41 OXNAD1 SEC24B C1QL4 BRIX1 OSBP UBL5 COA7 PHB1 RPAIN AP5M1 RASSF5 ABCC3 NCF2 PLS3 SRXN1 HSPE1 TAX1BP3 PARP4 ATP5F1D MAP3K7 NAA38 TMEM41B RPRD1A TNFRSF21 GRHL3 MYBBP1A EEF1A2 SNRPA QDPR PLSCR3 STAT1 TBC1D19 FURIN MRPS12 TSPAN3 CCM2 SNRNP40 R3HDM4 GPN2 PTGR1 ACY1 PPFIA1 BAZ1A RTN1 MAP3K20 CTNS ATP6V1E1 BMP4 REPIN1 TUBB6 CREB3L2 ERICH1 KAT2A FZD2 RPS26 TTC13 CBR4 PPL GPT2 ITPRIPL2 ZNF621 UNC50 APRT NTPCR COQ9 TPCN2 AP3D1 BCL2L13 NOPCHAP1 YARS2 ANXA2 PLEKHA2 NUP205 LOX TRIM33 MLKL MYO5A TRAF4 B4GALT5 TNFAIP8 SDAD1 KLF13 CCNJL PID1 RUVBL1 ASGR1 EXOSC8 RBKS ISCU RBPMS2 SLC25A21 MTHFD1L DCP1A ENC1 SHC1 TNFRSF10B SLC25A6 AGPAT5 FBXO34 HMGA1 VPS41 PNKD AMMECR1L ATP5MJ SLC7A6 DDX21 OPN3 TRAK2 CNOT10 P4HA2 TUBG2 ERI1 ADGRL2 MANBA PEG10 SORBS3 HOXC4 ATP6V1B2 REEP6 KRT80 CFD ACTA2 LMO2 RGCC PRSS16 NTS PLEKHA4 SSB NOP2 RPL14 BBS7 LRRC8B MRPL1 ANXA1 SLC11A2 HMGCR ITM2C BOP1 PLOD2 MBIP BTF3L4 WDR4 SCYL2 BAD RIPK4 CDKN3 CAT SLC25A3 CDK13 THBS1 ITIH2 UBL7 MARCKS DRG1 MFSD6 PGRMC2 TOP3B PTDSS1 FNTA CSGALNACT1 DHX15 IKBIP NUDCD3 TRMT1 OPRL1 HJURP PYCR1 ZBED4 GGT6 PPP2R5E CA11 THAP10 PTPN2 THOC5 WWC1 HEATR1 GSTA4 NXPH4 DPH5 DDX56 JAG1 STAP2 DBI PAICS BCL11B GAR1 SCHIP1 RPUSD2 FHL2 PTPRU SPTSSA TBC1D14 XRCC5 HACD1 HNRNPA1 CTDSPL ADSL ABCB10 ALS2 ETS2 TRIM16 TSPYL2 HMGCS1 MRPS33 ZNF334 MTERF3 CCNYL1 TMTC1 TTC27 AKR1B10 CRIM1 TXNL4A RAB12 PHC1 BRK1 PRELID1 TGM1 SRSF8 NCKAP1 SLC36A4 TMX2 GUCY1A1 DNAJA3 SERBP1 GORASP2 UBAC2 CDC50B HSPA14 KCNMB4 FAM149A MYL6B SH2D4A ATG101 OXSM PARPBP HNRNPDL COQ2 RAD50 RPS29 GMPPA SRP14 TSKU OSBPL6 RNF144B SLC66A2 FOXRED1 NUP98 CCDC102A RNF135 PRKD1 CDC42EP3 ERAP2 CCNG1 PON3 NPM3 POFUT2 PGD RBMS1 DDT PPT2 TFRC RAB2A IMP4 CASP3 CFL2 CHMP2A PACSIN3 NEK8 FASTKD1 NT5C3B NUP43 SWAP70 ADA TEAD4 SDHB LMCD1 TMEM177 ACOT11 CNN2 POC1B WNT3 SLC44A3 RASA1 ENO1 POLD2 ACYP1 RIF1 TSPO SLC35A2 PPARG CIAO2A TBC1D16 SAV1 HOXC6 HSP90B1 ULK4 NT5DC2 MRPL11 RPL29 PRMT2IP RND1 SIPA1L2 PDCD2 PYGL NDUFA11 CALY PRICKLE1 SC5D ABHD4 TMEM94 CSK RGL1 AZI2 LACTB2 EFNB3 GRB10 MED10 TDP1 B3GALT6 RPL21 HOXC11 SLC20A1 DDX10 IGF2BP2 BEND6 AKAP17A FTH1 FBN2 GADD45A TSLIG1 LGALS3 ABI2 FAH LPCAT3 RARS1 SNX6 CKAP4 DKC1 GABBR2 TMEM62 SLC22A5 KRT7 DDAH1 PYCARD ARPC2 TIGD5 ANGEL1 TSPAN4 ADD3 SCAMP5 EXOSC10 ME1 CXCL16 SOCS4 ABCB6 GSS RCAN1 CPNE4 ENTPD3 ATG7 CTNNB1 MRPL24 DLX1 DLX2 CKLF FOXO1 SEH1L FOXQ1 FGFR3 SLC6A6 EMG1 SHANK3 SELENON FAM3C AASS CXADR TRIP10 CLCC1 TUB SCO1 SLC25A15 SCFD1 MCTP1 IWS1 KAZALD1 DHX37
Column: 13058_2020_1359_MOESM3_ESM.xlsx-MCF7_DownR_STRING-Unnamed_1
Caption: TAMR (full list of genes and pathway enrichment analysis is provided in Supplementary file **1**)  Additional file 3: Supplementary file 1. MvsT_DE Genes and Pathway analysis

Paper: PMC7667764 (part 1 of 2)
